Paper: PMC12290181
Gene lists read by software from the paper's tables and supplementary files (Rummagene). Names were converted to human gene symbols, whatever the organism studied; row order is not kept.

Column: APJCP-26-1793-s002.pdf-2-Unnamed_1
Genes (8): E2F2, E2F6, E2F7, E2F3, E2F5, E2F1, E2F4, E2F8

Column: APJCP-26-1793-s002.pdf-11-Symbol
Genes (21): CASP3, AKT1, AKT2, CASP10, APAF1, ATM, CAPN2, CASP6, CASP8, BAX, AIFM1, CASP9, BID, BIRC2, BCL2, AKT3, BIRC3, BAD, CASP7, CAPN1, BCL2L1

Column: APJCP-26-1793-s002.pdf-12-Symbol
Genes (20): CFLAR, DFFA, IL3, DFFB, IRAK2, FADD, IL1B, ENDOG, CYCS, FASLG, IKBKG, CSF2RB, IKBKB, IL1A, IL1RAP, IRAK1, CHUK, FAS, IL1R1, IL3RA

Column: APJCP-26-1793-s002.pdf-13-Symbol
Genes (16): PIK3R3, PIK3CA, IRAK3, NFKBIA, PIK3CG, MAP3K14, PIK3R1, PIK3R5, NFKB1, PIK3CD, PIK3R2, NFKB2, PIK3CB, NTRK1, MYD88, IRAK4

Column: APJCP-26-1793-s002.pdf-14-Symbol
Genes (16): PRKACG, PPP3R1, PRKAR1A, RIPK1, PRKACB, PPP3R2, PRKAR2A, TNF, PRKAR1B, PRKAR2B, RELA, PPP3CC, PPP3CB, PRKACA, PPP3CA, TNFRSF10A

Column: APJCP-26-1793-s002.pdf-15-Unnamed_3
Genes (7): TRAF2, TNFRSF10D, TNFSF10, TNFRSF10B, TNFRSF10C, TRADD, TNFRSF1A
